Paper: PMC8978607
Source: Rummagene, which extracts columns of genes from supplementary tables. Genes are given as human symbols even where the study used another organism, and not in the table's order.

Column: fphar-13-839424.nxml--Antibody_Target
Caption: proinflammatory signaling pathways were then applied at recommended dilutions and incubated overnight at 4°C (**Table 1**)  Antibodies used for IHC labeling of retinal sectionsGFAPGSIBA1RHONF-κB p65NLRP3TNFαSTAT3pSTAT3-Tyr705pSTAT3-Ser727SOCS3
Genes (6): AIF1, STAT3, SOCS3, RHO, NLRP3, GFAP
